Paper: PMC13572529 (part 2 of 2)
Source: Rummagene, which extracts columns of genes from supplementary tables. Genes are given as human symbols even where the study used another organism, and not in the table's order.

Column: mmc3.xlsx-DEGs_EMvsRG3-Genes
Genes (998): A4GNT, AADAC, ABAT, ABCA7, ABCB1, ABTB2, ACCSL, ACER1, ACOT12, ACSL6, ACSM4, ACVR2B, ACVRL1, ACY1, ADA2, ADAMDEC1, ADAMTS17, ADAMTS18, ADAMTSL1, ADCYAP1R1, ADGRB2, ADGRB3, ADGRV1, ADM2, ADPRHL1, ADRA2A, ADRB1, AFP, AGPAT4, AGR2, AGR3, AIFM2, AKR1B10, ALDH1A1, ALPK2, ALPL, AMD1, AMER2, AMER3, AMH, AMHR2, AMOTL2, ANGPT2, ANGPTL2, ANGPTL3, ANKEF1, ANKRD13B, ANKRD22, ANO3, AP1S3, AP2M1, AP2S1, APOD, APRT, AQP11, ARAP2, ARFGAP1, ARHGAP25, ARHGEF1, ARHGEF4, ASB11, ASB2, ASB5, ASIC2, ASIC4, ASIP, ASPNAT, ASRGL1, ATF3, ATP13A5, ATP1A1, ATP2A3, ATP2B1, ATP2C2, ATP6V0A4, ATP6V0D2, ATP6V1C2, ATP6V1E1, ATP6V1G3, ATP8B3, AXL, B3GALT2, B3GNT7, B4GALT6, BAIAP2L2, BARX2, BBOX1, BCAN, BCAR3, BCAS1, BCL6, BCO2, BDNF, BHLHE40, BHLHE41, BIRC7, BLACAT1, BMAL1, BMF, BMP4, BMP6, BORCS6, BPIFB2, BPIFB3, BPIFB4, BPIFB6, BRICD5, BRINP1, BST2, BTC, BTG2, BTN3A2, C14orf180, C15orf62, C16orf89, C17orf113, C17orf58, C2CD4C, C4A, C5, C8A, C8B, CA4, CA8, CA9, CADPS, CALB1, CALCA, CAPN6, CAPN8, CAV2, CBLN2, CBX2, CCDC110, CCDC14, CCDC169, CCDC198, CCDC25, CCDC34, CCL19, CCL26, CCL4, CCN1, CCN2, CCN3, CCR7, CCR8, CD72, CD83, CDC7, CDH12, CDH2, CDH22, CDO1, CECR2, CEMIP, CEP15, CFL2, CGA, CHAC1, CHMP4C, CHRD, CHRNA4, CHRNB3, CHRNB4, CHST15, CIART, CISH, CKB, CKMT1B, CLCN2, CLDN16, CLDN19, CLRN1, CLSTN2, CLU, CMPK2, CNKSR3, CNTN3, CNTNAP5, COCH, COG7, COL13A1, COL20A1, COL21A1, COL25A1, COL27A1, COL4A4, COL7A1, COL8A1, COL8A2, COL9A3, COMT, COMTD1, CPN1, CPNE4, CREB5, CRELD2, CRISP2, CRYBA2, CRYBB1, CSPG5, CTHRC1, CTLA4, CTNNA3, CTXN2, CWH43, CXCL12, CXCL13, CXCR4, CYP2C18, CYSTM1, DAB1, DACT2, DAGLA, DAPP1, DCDC2, DCLK1, DCLK2, DCX, DDC, DDX11, DDX60, DEFB4A, DERL3, DGKH, DHDH, DHRS11, DHRS7, DIO3, DIRAS1, DIRAS2, DLGAP1, DLGAP5, DLK1, DMC1, DNAI1, DNAJB8, DNAJB9, DNER, DNMT3B, DNTT, DOC2B, DOCK4, DPY19L1, DPYS, DRD1, DRP2, DSC1, DUOXA2, DUSP4, EAF2, ECEL1, EFEMP1, EFNA2, EFR3B, EGFL6, EHD4, EIF2A, ELAVL4, EML5, EMP1, ENG, ENTPD8, EPHA5, EPS8, EPSTI1, ERBB3, ERBB4, ERICH6, ERO1B, ERP29, ESCO2, ESR2, ESRRB, ESYT3, ETNK1, ETNK2, ETV4, ETV5, EVPL, EXT1, EYA2, F12, F13A1, F2RL3, FABP3, FADS6, FAIM2, FAM13C, FAM163A, FAM178B, FAM181A, FANCE, FBN3, FBXL22, FBXO41, FCRL4, FETUB, FGD6, FGF14, FGF19, FGFBP1, FHDC1, FHOD3, FIBIN, FICD, FKBP6, FLRT1, FLRT3, FLT1, FLT3, FLVCR2, FMN2, FN1, FOS, FREM2, FRMD3, FRMD4A, FRMD7, FSTL4, FTCD, FUT9, FZD1, G6PC1, GABRA4, GABRR2, GAD2, GADD45G, GADL1, GAL3ST1, GALC, GALNT15, GASK1B, GATA3, GBP7, GCH1, GCNT7, GDF10, GDF11, GDF15, GDF9, GFPT2, GFRA3, GHRHR, GJA8, GJB1, GJD4, GKN2, GLB1L2, GLDC, GLIS3, GM2A, GMNN, GNG4, GNPNAT1, GNRHR, GPAT2, GPC4, GPM6A, GPM6B, GPNMB, GPR85, GPRIN2, GPT2, GPX2, GREM1, GRIA2, GRID1, GRIK1, GRIK2, GRIN2A, GRIP2, GRM1, GTSE1, GUCY1A2, GUCY2C, GZMA, H1-8, HABP2, HAS2, HBEGF, HCN4, HEBP2, HECW2, HEG1, HELZ2, HEPACAM, HERPUD1, HES1, HEY1, HEY2, HEYL, HFM1, HHLA2, HID1, HK2, HLF, HNF1A, HOMER1, HOXB1, HPCAL1, HRH1, HS6ST2, HSD17B12, HSD17B4, HSP90B1, HSPA13, HSPA5, HTR1B, HTR1F, HTR2B, HTR4, HYOU1, ICA1, IFI6, IFIT5, IFNG, IGDCC4, IGFBP1, IGFN1, IGSF10, IGSF21, IHO1, IKBKE, IL12RB1, IL17REL, IL1R1, IL21R, IL34, IL6R, INHBA, INHBB, INPP5D, INSC, INSYN1, INSYN2A, IPPK, IQGAP2, IRF7, ISL1, ISX, ISYNA1, ITGB3, ITGB5, ITGB6, ITIH3, ITM2C, JUN, KANK1, KBTBD12, KCNA3, KCND3, KCNH1, KCNH5, KCNK12, KCNK7, KCNQ5, KCNV1, KCTD17, KDM4C, KHK, KIAA0513, KIAA0753, KIAA1210, KIF12, KIF1A, KIT, KLB, KLHDC7A, KLHDC8B, KLHL1, KLHL38, KNSTRN, KRT10, KRT18, KRT24, KRT75, LAG3, LAMP3, LBX2, LCAT, LCT, LDB3, LGR5, LHX1, LIMCH1, LIPI, LIX1, LMBR1L, LNP1, LOC102724197, LOX, LPL, LRFN2, LRFN5, LRIT1, LRP1B, LRP8, LRRC26, LRRIQ4, LRRN4, LRRTM1, LSMEM1, LTC4S, LURAP1, LY6E, LY86, LYPD1, LYPD6, LZTS1, MAB21L4, MAFF, MANF, MANSC4, MAOA, MAOB, MAP3K15, MAP3K7CL, MAPK13, MARCHF3, MARCKSL1, MASP2, MAST4, MATK, MCF2L2, MCFD2, MCHR2, MCOLN2, MDFIC2, MDGA2, MED12L, MED13L, MED31, MEGF11, MEGF6, MEPE, MFSD2A, MGAT4B, MGST2, MICALL2, MINDY4B, MIOX, MKI67, MKRN3, MMEL1, MMP1, MMP10, MMP3, MOV10, MOXD1, MPL, MRAS, MSRB3, MSS51, MTURN, MUC13, MVK, MX1, MXD4, MYADML2, MYC, MYCN, MYH15, MYL10, MYO15A, MYO19, MYO3B, MYO5B, MYOM1, MYRFL, MZB1, NABP1, NBEAL1, NDC80, NDRG1, NDST3, NEBL, NEFH, NEFL, NELFA, NELL1, NEU2, NEXN, NGEF, NHERF2, NHLH1, NIPAL1, NKAIN1, NKAIN2, NKAIN4, NKX6-2, NKX6-3, NMRAL1, NOS3, NOX1, NOX4, NOX5, NPAS2, NPTX1, NPTX2, NPTXR, NPW, NPY5R, NR1D1, NR1D2, NRAP, NRIP2, NRXN3, NSD2, NT5DC3, NT5DC4, NTM, NTN3, NTN4, NTS, NXNL2, NXPH2, OASL, OCEL1, OPN3, OPN4, OSBPL3, OTOF, OTOG, OTOP2, OTUD7A, OVOL3, OXTR, P2RX2, P2RX7, P2RY14, P2RY2, PAG1, PAK1, PAQR7, PAQR9, PATJ, PATL2, PCARE, PCDH11X, PCDH19, PCDH7, PCGF2, PCLAF, PCNX2, PDE10A, PDE3B, PDE4C, PDE6B, PDE8B, PDE9A, PDGFD, PDIA2, PDIA4, PDIA6, PDK4, PDLIM1, PDLIM3, PDP1, PDPN, PDXK, PDZD2, PDZRN3, PER2, PER3, PHEX, PHGDH, PHKA2, PHYHD1, PI15, PID1, PITPNM3, PKIA, PKP2, PLA2G15, PLA2G4F, PLEKHN1, PLEKHS1, PLPPR4, PLXNB3, PNPLA2, PODXL, POMC, PON1, POU1F1, PPP1R13B, PPP1R1A, PPP1R1C, PPP1R9A, PRKG2, PRODH, PROK2, PRR16, PRR35, PRRG1, PRRT3, PRSS23, PSAT1, PTGES, PTN, PTPRB, PTPRT, PTPRZ1, PTX3, QRFPR, RAB17, RAB31, RAD54L, RAD54L2, RALYL, RAP1GAP, RAPGEF3, RAPGEF4, RARB, RASD1, RASGEF1B, RASGRF2, RASL10A, RASSF10, RBFOX3, RBM44, RBPMS, RCAN1, RCAN2, RD3, REC114, RELT, REPS1, RERG, RET, RGCC, RGN, RGR, RGS1, RGS12, RGS6, RGS7, RHOBTB1, RHOBTB3, RHOQ, RIMS1, RIT2, RND3, RNF144B, RNF17, RNF19B, RNF2, RNF208, RNF213, ROBO1, ROBO2, ROGDI, RSAD2, RTN4RL1, RUBCNL, RXRG, SACK1B, SALL4, SAMD10, SAMD7, SAMD9L, SCARA3, SCG2, SCG3, SCG5, SCNN1B, SCNN1G, SCUBE2, SDC1, SDCBP2, SDF2L1, SDK1, SEL1L, SELENBP1, SEMA3C, SEMA3D, SEMA3E, SEMA3F, SEMA3G, SEPSECS, SEPTIN3, SERPINB2, SGCG, SGK1, SGK2, SGK3, SGO1, SGSM1, SH2B1, SH3TC1, SHANK3, SHC2, SHC4, SHE, SHISA9, SHISAL2A, SIDT1, SINHCAF, SLA2, SLC12A2, SLC13A2, SLC13A5, SLC15A5, SLC16A10, SLC16A5, SLC17A9, SLC1A6, SLC20A1, SLC22A4, SLC24A4, SLC25A15, SLC25A30, SLC26A1, SLC26A5, SLC26A9, SLC29A4, SLC2A1, SLC2A14, SLC2A6, SLC35A3, SLC35B1, SLC38A3, SLC38A8, SLC41A3, SLC43A3, SLC45A2, SLC46A1, SLC4A11, SLC4A2, SLC4A7, SLC4A9, SLC5A3, SLC5A6, SLC68A1, SLC6A15, SLC6A17, SLC6A8, SLC6A9, SLC7A10, SLC7A11, SLC7A2, SLC7A5, SLC9B2, SLCO1C1, SLCO2A1, SLCO4A1, SLIT2, SLITRK4, SLURP1, SMCO4, SMOX, SMPX, SMYD1, SNAP91, SNCB, SNPH, SNX8, SOCS4, SOSTDC1, SOX13, SOX6, SOX8, SPEG, SPIC, SPOCK3, SPON1, SPP1, SPR, SPRY1, SPRY3, SPRY4, SPTBN5, SPTLC3, SPTSSB, SRL, SRM, ST3GAL3, ST3GAL5, ST6GAL1, ST8SIA1, ST8SIA2, STAT1, STEAP3, STING1, STK32A, STMN1, STON1, SUCNR1, SULT6B1, SYN3, SYNM, SYP, SYPL2, SYT15, SYT16, SYT7, TAFA5, TBXAS1, TBXT, TC2N, TCEA3, TCERG1L, TCF24, TCHH, TCIM, TENM1, TENM3, TENT5D, TESC, TFCP2L1, TFF3, TGM4, THSD7B, TLL2, TM6SF1, TMCC3, TMED3, TMEM100, TMEM106C, TMEM170B, TMEM179, TMEM184A, TMEM196, TMEM215, TMEM35B, TMEM45B, TMIGD1, TMPRSS6, TNFAIP6, TNFRSF6B, TNFSF10, TNFSF13B, TNFSF15, TNNT3, TNS4, TOP1, TPST2, TPTE, TRAF1, TRAF4, TRIB1, TRIM14, TRIM29, TRIM9, TRPC3, TRPC5, TRPC7, TRPM6, TSPAN1, TSPAN13, TSPAN6, TSPAN7, TSPAN8, TTC34, TTC36, TTPA, TUBAL3, TYRP1, UBE2R2, UBE3D, UGT1A1, UNC13C, UNC79, UPK1B, UPP2, USH1C, USP13, USP35, UTS2R, VAMP1, VANGL2, VDR, VGLL3, VOPP1, VRTN, VSIG1, WDHD1, WDR72, WIF1, WIPF3, WNT11, WNT16, WNT5B, WNT9A, WSCD2, XAF1, XKRX, ZAP70, ZC3HAV1, ZFYVE9, ZMAT4, ZNF185, ZNF385C, ZNFX1, ZNRF3, ZP4, ZPLD1

Column: mmc3.xlsx-WGCNA_salmon-SYMBOL
Genes (647): AADAC, ABAT, ABCC3, ABCD4, ABCG4, ABI3BP, ABTB2, ACSL6, ACSM4, ACTA2, ACTN1, ACY1, ADA2, ADAMTS6, ADAMTS8, ADAMTSL2, ADAMTSL5, ADGRD1, ADGRG2, ADPRHL1, AGPAT2, AGTR1, AJAP1, ALDH1A2, ALG8, ALPL, AMER3, AMMECR1L, ANGPTL5, ANKEF1, ANKRD2, ANKRD6, ANXA13, AOC3, APCDD1, APRT, AQP3, ARC, ARHGEF37, ARL10, ARSH, ARTN, ASIC4, ATF3, ATOSA, ATP5MJ, ATP6V0A4, ATP6V0B, ATP6V0D2, ATP6V1G3, ATP7B, ATP8B3, B4GALT6, B9D2, BAG2, BAIAP2, BARD1, BARX2, BASP1, BATF3, BDKRB1, BGN, BHLHE41, BIN1, BMAL1, BORCS6, BST1, C15orf62, C1GALT1, C1QL1, C9orf85, CA4, CAD, CALR, CAMK1D, CAPN6, CAPS2, CARD10, CASP3, CCDC110, CCDC14, CCDC15, CCDC83, CCDC88B, CCN3, CCNY, CD109, CDH11, CDH13, CDKL2, CDKL5, CDO1, CECR2, CELF6, CEP15, CFL2, CHIA, CHL1, CHRD, CHST6, CHSY1, CIART, CIB2, CKMT1B, CLCN2, CLN5, CLOCK, CLSTN2, CLTCL1, CLU, CNTNAP5, COG7, COL12A1, COL13A1, COL20A1, COL21A1, COL27A1, COL28A1, COL4A1, COL4A2, COL4A5, COL7A1, COL8A1, COL8A2, COL9A3, COLEC10, COMTD1, COQ8A, CORO2A, COX6C, COX7A2, CPAMD8, CPNE4, CPZ, CREB5, CREG1, CRYBA1, CRYM, CSPG4, CTNNAL1, CTSC, CTSV, CTTNBP2NL, CYP2C18, CYSTM1, CYYR1, DACT2, DAPK2, DBI, DCDC2, DCLK1, DCLK2, DDOST, DDR2, DDX3X, DENND2C, DEPDC7, DGKH, DGUOK, DHRS11, DIRAS2, DLC1, DMC1, DNER, DNTT, DOCK4, DPEP2, DRD1, DUOXA2, DUSP1, DUSP8, ECE1, ECI2, ECM2, EDN1, EDN2, EFEMP1, EFHD1, EFNA2, EGFL6, EGR1, EIF2D, ELOVL1, ENG, ENPP1, ENTPD3, ENTPD8, EPB41L2, EPCAM, EPHA7, EPS8L2, ERBIN, ERP29, ESPN, ETV1, EVA1A, F2RL2, FADS1, FAM124B, FAM13A, FAM13C, FAM178B, FAM181B, FAM221A, FAM234A, FAP, FBLN5, FBN1, FBN2, FBXL22, FBXW10B, FETUB, FGD6, FGF10, FGF2, FGFBP1, FGFR1, FGFRL1, FHOD3, FILIP1, FKBP11, FKBP1A, FKBP6, FLRT3, FMC1, FN1, FNDC1, FNIP2, FOXP4, FSTL4, FUCA2, FUT9, FYN, G6PC1, GABRA4, GALNT11, GCM1, GDA, GDF10, GDF9, GFPT1, GGH, GHRHR, GIMAP6, GJD4, GKN2, GLB1L2, GLDC, GOLM1, GPM6B, GPR162, GPX2, GRIP2, GRM1, GSTZ1, HAS2, HDIP1, HEPACAM, HES1, HLF, HNF1A, HOXA10, HOXA11, HSD17B4, HSF2, HSP90AA1, HSPB7, HTR1E, HYOU1, ID3, IFNG, IHO1, IL11RA, IL1RAP, IL22RA1, IL34, IL6, ILDR2, IMP3, INF2, INPP5D, INPP5F, IP6K3, IPO13, IRAG1, ITGA1, ITGA9, ITGB5, ITM2C, ITPR2, JUND, JUP, KANK1, KCND3, KCNH1, KCNJ2, KCNMB1, KCTD20, KHDRBS3, KHK, KLHDC2, KLHDC8B, KLHL14, KLHL38, LAMA2, LDHA, LMO2, LOX, LOXL2, LPL, LRIT1, LRRC26, LRRC8A, LRRN4, LSAMP, LYPD6B, MANEA, MANF, MAOB, MAP1LC3C, MAP2, MAP3K20, MAP7, MBP, MC5R, MCHR2, MDGA2, MDH1B, MGAT2, MGAT4D, MGLL, MGST2, MICALL2, MID1, MIX23, MKX, MLH1, MMEL1, MMP27, MMP3, MOB3A, MPC1L, MPV17, MSL1, MTHFR, MUC1, MXD4, MXRA5, MYLK3, MYO10, MYOCD, MYOM1, MYRFL, NAALADL2, NDOR1, NDRG1, NDST3, NDUFAF8, NECAB3, NEDD9, NEMP2, NETO2, NEU2, NEU3, NEXN, NFATC3, NFIL3, NFKBIZ, NFYB, NMRK1, NOC4L, NOX4, NOXA1, NPAS2, NQO1, NR1D2, NR4A3, NRARP, NRSN1, NTM, NTN4, NXPH2, OGG1, OTOF, P2RY14, P2RY2, P4HB, PACS2, PAK1, PALLD, PALM2AKAP2, PAM, PAPSS2, PAQR7, PCDH11X, PCDH19, PCDH7, PCNX2, PDE5A, PDE6B, PDE7B, PDE8B, PDGFD, PDGFRA, PDIA2, PDIA4, PDIA6, PDLIM3, PDPN, PDZRN3, PER2, PER3, PFKFB4, PHAX, PHKA2, PHLDA2, PHLDB2, PIANP, PID1, PIP5K1B, PKIA, PKNOX2, PKP2, PLA2G15, PLCG1, PLEKHG3, PLEKHH1, PLEKHS1, PLK2, PLPPR5, PLXNB3, PMM1, PNPLA2, PODXL, POLE2, PON1, POU2AF1, PPFIA2, PPIC, PPP1R14D, PPP1R1A, PPP1R9A, PPP2R2C, PRKG1, PRLR, PRMT2IP, PRSS23, PRXL2A, PSAT1, PSEN2, PTER, PTGES, PTPRA, PTPRU, PTPRZ1, QDPR, QRFPR, RAB20, RAB3B, RAP1GAP, RAPGEF3, RASD1, RASGEF1B, RASGRF2, RASL10A, RCN1, RERG, RETREG1, RGN, RGR, RHOV, RHPN2, RILPL1, RINT1, RND3, RNF149, RNF152, RNF208, RNPEP, ROBO2, RPL32, RPL38, RPL3L, RPN2, RPS27L, RPS28, RUSC2, RXRG, S100A11, S100A6, SACK1B, SATB2, SCG2, SCG3, SCN1A, SCNN1A, SCNN1B, SCRN1, SDC1, SDC4, SDCBP2, SDR16C5, SEMA3D, SEMA3G, SEMA5A, SEMA6D, SEPSECS, SFXN1, SGCG, SGSM1, SH3GLB2, SHC1, SHROOM2, SLC12A2, SLC14A2, SLC20A1, SLC22A23, SLC25A1, SLC25A37, SLC26A5, SLC37A2, SLC43A2, SLC45A2, SLC4A4, SLC5A9, SLC67A1, SLC6A1, SLC6A9, SLC7A11, SLC9A9, SLCO4A1, SLURP1, SMAGP, SMARCA5, SMARCC1, SMIM5, SMPX, SNX11, SNX33, SOCS4, SOX9, SPCS2, SPON1, SPSB1, SPTB, SPTBN5, SQLE, ST3GAL1, ST3GAL2, ST3GAL3, ST3GAL5, ST8SIA2, STAB2, STC2, STK32A, STMP1, STON1, STX3, SULT6B1, SUSD4, SYBU, SYDE2, SYNE2, SYNM, SYT8, TAFA4, TAL2, TBC1D8, TCHH, TDRD1, TEF, TENM3, TET1, TET2, TEX9, TFF3, TFRC, TGFB1, TGFBR3, THSD4, THSD7A, THSD7B, TLN2, TLR5, TM4SF19, TMED3, TMEM14C, TMEM150B, TMEM150C, TMEM169, TMEM215, TMEM38A, TMEM47, TMEM79, TMPRSS2, TNNI2, TOGARAM2, TRIL, TRIM10, TRIM71, TRIQK, TRPC6, TRPM6, TRPV2, TSNARE1, TSPAN1, TSPAN13, TSPAN4, TTC29, TTC36, TTN, TTPA, TXNRD1, UBE2B, UBE2QL1, UBTD1, UGP2, UGT2A1, UNC79, UPP2, UQCRHL, USHBP1, USP16, VAMP1, VAMP2, VCAN, VEGFC, VEZT, VGLL4, VILL, VIPR2, VNN2, VOPP1, WBP1L, WDHD1, WIF1, WIPF3, WNK2, WNT2, WNT7B, WNT9A, XRRA1, XYLT1, ZDHHC5, ZEB1, ZFYVE9, ZNRD2

Column: mmc4.xlsx-hubgenes_DegreeTop10-Unnamed_1
Genes (10): BDNF, CRELD2, CXCL12, DNAJB9, DNAJC3, ERLEC1, HSP90B1, HSPA5, PDIA3, SDF2L1
